Gene lists read by software from the paper's tables and supplementary files (Rummagene). Names were converted to human gene symbols, whatever the organism studied; row order is not kept.

Genes (7): CCL3, CCL4, CCL5, CXCL11, CXCL10, CCL2, CXCL9
Column: v1.xml-Table_1-Chemokine

Paper: PMC8270394
